Paper: PMC5393568
Source: Rummagene, which extracts columns of genes from supplementary tables. Genes are given as human symbols even where the study used another organism, and not in the table's order.

Column: pone.0175520.s002.xlsx-DIPS-PCR_results-Unnamed_3
Caption: **S2 Table**  DIPS-PCR results.DIPS-PCR results of 40 cervical cancer samples. 30 integration positions in 27 cervical cancer samples were found. Of all the breakpoints, FHIT was found to be a recurrent breakpoint.(XLSX)  Click here for additional data file
Genes (24): ALK ANKS1B CHRDL1 CLPTM1L DENND2A FHIT GABBR1 GLI2 KLF5 MYL1 NTNG1 NXPH4 PDGFD S100A16 SCHIP1 SERPINI1 SLC44A2 SPTBN5 STT3B SUSD4 SYMPK TAF15 TRIM2 WAPL
